Gene lists read by software from the paper's tables and supplementary files (Rummagene). Names were converted to human gene symbols, whatever the organism studied; row order is not kept.

Genes (12): ETS1 SP1 PTK2 BMP2 RASSF5 CTBP1 CUL1 NCOA3 GNA12 TPR PTGS2 GAPDH
Column: mmc1.pdf-0-Gene

Paper: PMC10867422
